Paper: PMC11332866
Source: Rummagene, which extracts columns of genes from supplementary tables. Genes are given as human symbols even where the study used another organism, and not in the table's order.

Column: main.nxml-Table_2-Gene
Genes (13): SECISBP2L, MYCL, STN1, RTEL1, HLA-C, AFTPH, AQP3, JAML, TP63, RAD52, TERT, NRG1, CHEK2

Column: main.nxml-Table_3-Gene
Genes (14): NFKB1, DNMT3B, CLPTM1L, VTI1A, ZNF462, CHRNA5, TNS3, PIEZO2, ESR2, SEPTIN7, CYP24A1, AFAP1L2, UGT2B7, ESR1
